Paper: PMC9967431
Source: Rummagene, which extracts columns of genes from supplementary tables. Genes are given as human symbols even where the study used another organism, and not in the table's order.

Column: pharmaceutics-15-00704.nxml--Mutated_Gene_and_Mutations
Caption: CAV1, extracellular matrix proteins (e.g., COMP), and proteins involved in chaperone-mediated autophagy (e.g., BBC3) (**Table 4**)  Genes included into ‘protein folding’ (GO:0007165), ‘response to endoplasmic reticulum stress’ (GO:0034976), and ‘response to unfolded protein’ (GO:0006986) terms of Gene Ontology with expression significantly changed (at FDR < 0.1; p < 0.1 in one-way ANOVA and post hoc Student’s t-test with Bonferroni correction) and with particularly high values of the fold change (log2FC > 2 or <−2) in specific MPS types relative to control cells (HDFa). Down-regulated and up-regulated genes are marked in blue and red, respectively. Non-marked values indicate results in which no statistically significant differences between MPS and HDFa were determinedIProtein folding (GO:0006457)CLUHSPB6FKBP1CResponse to endoplasmic reticulum stress (GO:0034976)LMNAKDELR3BBC3CXCL8CAV1Response to unfolded proteins (GO:0006986)HSPB8COMPHSPB7
Genes (11): HYAL1, HGSNAT, SGSH, ARSB, NAGLU, GALNS, GUSB, IDUA, IDS, GNS, GLB1
